Paper: PMC11783388
Gene lists read by software from the paper's tables and supplementary files (Rummagene). Names were converted to human gene symbols, whatever the organism studied; row order is not kept.

Column: mmc11.xlsx-Sheet1-Unnamed_4
Genes (16): RELN, ADAMTSL3, ADAMTS18, CLEC3A, ZNF536, EDNRA, SAXO2, IGF1R, EFL1, TTC29, WWOX, VSNL1, SPATA17, ANTXR2, VAT1L, RAB22A

Column: mmc12.xlsx-Sheet1-Unnamed_3
Genes (17): DAP, DLGAP2, IL17B, PPP1R13B, ETF1, GSN, FBN3, ABCA5, CDH18, SYN2, HMGA2, ARHGEF9, MET, PDZRN3, RPL21, LRP1B, GFRA1

Column: mmc13.xlsx-Sheet1-Unnamed_3
Genes (9): RPL21, ABCA5, ETF1, MET, DLGAP2, PDZRN3, DAP, GFRA1, HMGA2
